Gene lists read by software from the paper's tables and supplementary files (Rummagene). Names were converted to human gene symbols, whatever the organism studied; row order is not kept.

Genes (10): PPP3CA FOXC1 TSHZ1 SGMS2 PDE4D ITPR1 NIPA1 ANO5 ERMARD CTNNA3
Column: 12864_2022_Article_8340.nxml--Gene
Caption: Our follow-up on the pregnancy outcomes of the **1**  CNL involving AD genes: Information on 13 fetuses with adverse pregnancy outcomesFOXC1ERMARDALG8;TENM4CTNNA3SGMS2PPP3CATSHZ1ANO5PDE4DITPR1NIPA1CHRNA4;KCNQ2

Genes (124): FGF12 SGMS2 SLC5A7 PRDM16 GNAL HMMR SAMD12 SETX GABRD FLRT3 ANO5 SDHB ATAD3A TENM4 ITPR1 KCNH1 ALG8 ARHGEF10 NIPA1 GABRA1 CASR CEL ANXA11 CHRNA4 PIEZO2 ANXA5 SFTPA2 CDC73 P2RX2 TSC1 GDF2 SON PPP3CA TMEM127 MEFV PLS1 CYP19A1 CHRNA1 EDAR SCN9A GNB1 SOX5 PARN DRD5 EVC2 AUTS2 ADCY5 TMEM240 GJC2 CTSB PROS1 TUBA3D RANBP2 ERMARD WNT5A PRRT2 LPP TBX6 ERCC6 SCN4A EBF3 CACNA1S CHN1 SYNE1 SDHA GREM2 SLC6A19 STARD7 GABRB2 TNNI3K RERE MYBPC1 POLE RABL3 EVC MYOZ2 CRYBB2 VWF FOXC1 TP63 TERT EDN1 CACNA1D NDNF APCDD1 KIF1B PIK3CD ESR1 AP4E1 PDE4D SMCHD1 ACTA1 TRPC3 SERPIND1 GH1 ATR ROBO2 SNRNP200 LZTR1 CCDC50 TGIF1 MYT1L HSPB3 SYCP3 CTNNA3 ABL1 TMEM106B NLRP3 DIAPH3 KIF22 TSHZ1 SEMA3E JAK2 SPTLC1 DVL1 ARHGAP31 INAVA GABRG2 GFI1B SPTA1 C9orf72 DAB1 KCNQ2 SKI
Column: 12864_2022_8340_MOESM1_ESM.doc-0-Gene
Caption: Additional file 1. Supplementary Table: The genomic positions, occurrences, genetic origins, and genetic modes of all 128genes

Paper: PMC8812209
